Paper: PMC8657723
Source: Rummagene, which extracts columns of genes from supplementary tables. Genes are given as human symbols even where the study used another organism, and not in the table's order.

Column: ijms-22-12893.nxml--Gene
Caption: CART2, PRL, SLα, UTS1, and NMB1. The top 20 down-regulated DEGs were displayed in **Table 2**  The down-regulated genes induced by HK2 in grass carp pituitary cellsAIG1CALCRLbDHRS13FGF14FGFR2GHSR1GnIHR3GPER1GRB2aIGF1RaINO1MESDNRP2bOGFROLFM2S100A10SAASSTR2aSSTR3ZMYND11
Genes (12): AIG1 DHRS13 FGF14 FGFR2 GPER1 ISYNA1 MESD OGFR OLFM2 S100A10 SSTR3 ZMYND11
